Paper: PMC3675104
Gene lists read by software from the paper's tables and supplementary files (Rummagene). Names were converted to human gene symbols, whatever the organism studied; row order is not kept.

Column: pone.0065373.s008.xlsx-Sheet1-TALL_n_43_1347_sites_stdev_0_30
Caption: the T-ALL group (standard deviation ≥0.3, 1347 CpG sites) were selected for further examination (**Table S1**)  Most variable (Std.dev. ≥0.3) CpGs (n = 1347) in T-ALL (n = 43). (XLSX)  Click here for additional data file
Genes (989): CALB1, WNT9B, ACVR2A, OPRK1, COL23A1, TRPC4, DCHS1, HMGA2, SATB2, NEUROG1, PRPH, TRIM58, HES6, SPOCD1, CHFR, CDKL2, PRKG1, RHCG, AGTR1, PRSS12, HNF1B, PGAP4, DSP, HBQ1, PXDN, KANK4, CRABP1, CPE, KNDC1, PRAP1, SNAP91, MSI1, FAM43B, IGF2BP1, HTR1E, PLPPR4, ALX4, ABAT, YPEL1, NOS1, DRD1, SEMA3B, FGF2, KCNN3, ADCY2, CACNA1A, KCNC4, HUNK, SIX2, NKX2-5, DTNA, PADI4, NMBR, DMRT1, BRINP2, SYT12, IGF2, CYP4X1, AQP5, ALK, ATP8A2, ALDH1L1, KCNIP1, HPCAL4, JPH1, GUCY1A2, HTRA3, ROR1, DKK2, NEFL, LAMA1, OVOL1, FOXA1, ZNF354C, TLCD3A, CPLX2, ATOH1, HOOK1, CLDN1, SH3BP4, FAM89A, HOXD3, SLC18A3, MT1A, HOXC4, EFNA2, ADAMTS17, GRIN3A, IRX4, LAMA2, FGF4, TWIST1, ABCC3, WIF1, SYT10, HOXA13, HOXC11, CYP1B1, TRPA1, GOLIM4, GAS2L3, SLC30A2, SDC4, PHF21B, GAREM1, MUL1, OAT, KCNJ2, ADAMTS1, SLC6A1, SIX1, ASCL2, CACNG4, LRRC3B, ZNF365, IZUMO1, ACVR1C, PRICKLE1, CBFA2T3, CDH11, PDGFRA, B3GNT4, EGFR, RASL12, P3H2, NSMF, BMP4, CELF6, CSMD2, CABP7, NUDT16, C1QTNF5, AOX1, CABYR, CYP39A1, RASEF, DLK1, CTNND2, SARM1, SLC24A3, MCOLN3, SNCAIP, UBXN10, PTK2, LOXL2, HOXD9, ZNF625, HOXC12, STAC2, LRRC8E, SCN3B, SEMA3F, CDO1, OTUB2, CTSV, PPP1R1A, ASNS, TTC12, PPFIA2, CHDH, KCNQ4, FOXF1, SEMA3C, IHH, PHLDA2, ELAVL3, CPT1C, GRIN2A, GIPC2, KRT19, PODXL2, NETO2, GPR176, ADRB1, RBP1, PDE4B, SYN2, WNT7A, CDH6, FZD4, CLDN11, HOXA6, PEG10, PTPRO, HRH3, RHOB, LTBP2, NCAM1, PTPRZ1, SYT4, RIMS4, UNC5A, LYN, ABR, DES, HLF, NPB, NEFM, PTGIS, NGF, CAV1, TNFRSF11A, PRKAG2, CA7, NTF4, MMP16, LAPTM4B, PDE1C, SCNN1G, BOLL, FOXF2, RTBDN, ADAM8, KCNG1, STOM, HSPA2, APP, ZNF215, TAFA4, PPP1R3C, SORCS3, MYO10, ARMC3, MICU3, GSX1, SFRP4, NR2F2, POU2F3, NECAB2, FAM241B, ST14, PER3, EFNB2, ABO, SOCS2, NAGS, PCDH17, HAAO, TBX20, SLITRK5, SYNE1, PKP2, DZIP1, CLIC5, SHANK2, GNAL, HTR6, PSD3, SLC13A5, GRP, GDF15, PLA2G7, FGF22, PDE5A, SLC60A1, CRYGD, EPHA10, SMPDL3A, COL4A3, HEY2, LAMC1, LHX5, ADGRG6, KLF11, FOXQ1, PCSK6, GPT2, GLRB, OCA2, COL12A1, CCN2, TUBB6, PDGFD, VWA1, SH3GL3, ECHDC3, EFHD1, VSX2, SSTR2, EN2, BCAR1, PADI2, WFDC2, ST8SIA1, MMP25, PEAK3, ACADL, CEBPD, PTF1A, ARHGEF10, LGI2, PAPPA, KANK1, PDLIM3, ADAMTS18, KLF4, PRRX1, PLEKHA1, HOXC9, TFAP2C, WDR35, ATP6V1C2, FRMD5, GSX2, AHR, CDC42BPB, LRFN5, BNIP3, DKK1, EFNB3, PPIC, CXCL14, FAM20A, ENPP1, PTGDR, SLC6A3, GRM6, SLC35F2, RSPO1, CTSL, FGF10, COL6A2, PLXDC2, HOXB4, MEGF10, PROK2, FEZF2, CHMP4C, FAM163A, HS3ST1, GNG8, HPSE2, LOX, SLC9A2, PITX3, PITX2, FGF19, CFAP100, NIPAL1, RIC3, CNTNAP2, GALNT11, FGF8, RTEL1, KCNK10, ENTPD2, PPARG, EPHB2, GDF7, DNM3, FARP1, KIF1A, RHBDL1, PARM1, RPL39L, RAB36, EDIL3, KCNE3, C6orf141, DCC, BOK, ERBB2, HOXD12, LRP1B, NES, TSPYL5, GOLT1A, ULK2, ULBP3, BARX2, RXRG, DPYSL5, PTPRN, UGGT2, TPD52L1, SLC1A1, KCNMA1, HOXB9, LMX1B, BCAR3, LATS2, KCNH4, LMOD1, NTRK2, ADRA1D, OCLN, NALCN, PROX1, ADCY1, CCNA1, ADCY4, CLIP3, NEUROG3, MICAL2, TLNRD1, CCKBR, THEM4, GFPT2, HTRA1, CD276, ZFP2, EYA1, ADAMTSL3, ZC2HC1A, THY1, CFAP91, MAPT, JPH3, CTNNA2, REEP1, FLRT2, GSC2, KLF9, DRAXIN, UCHL1, KL, SPI1, OSMR, SLC6A2, KCNN2, WT1, BTG4, DENND2C, CDH8, DKK3, GABBR2, SPATA6, ERBB4, TFAP2A, GSTT1, TENT5B, MECOM, KCNC1, PCDHAC1, ADAMTS9, MYRIP, HOXA2, RBP7, NXNL2, CNRIP1, LRIG3, CADM1, SDC2, FHOD3, SEMA6A, PTHLH, CLMP, ST6GAL2, RASGRF2, CIDEA, HLA-G, ADRA2A, CDKN2B, NEUROD1, SYT6, STXBP2, OTOP3, EN1, NKX2-1, SEMA5A, NOVA1, PLEK2, LAD1, MLF1, FBXL2, FZD8, THBS1, JUP, SOX8, CD34, C1QL1, NRP2, PCDH7, ITGAV, EYA4, RGS7, AXIN1, H2AC25, PAXX, ESPN, SPOCK1, GSC, TRHDE, EPHA7, WFS1, TRAM1L1, SGPP2, HS6ST3, SMOC2, GREM1, SNX9, HEYL, SHKBP1, VENTX, PAX7, B4GALNT3, FOXE3, PPL, SLC8A3, OTUD7B, MYO6, RBP4, RELN, ADCY8, CLSTN2, CYP7B1, FOXD1, ACTC1, CDH7, CKB, PNMA2, HS3ST2, ABHD8, BASP1, SPAG6, LGR5, HMG20B, HAND2, PTPRM, COL15A1, FOXE1, ZBTB8A, PTGER3, BMP7, GPM6A, SFRP2, SLC27A6, KLF15, RUNDC3B, PDPN, LRATD1, FGF5, DAW1, YAP1, POU3F1, GHR, ALDOC, SLC25A4, ISM2, IRX2, KLK13, AMPH, NELL1, C14orf132, ETV7, PAOX, ADAM23, KDR, PTGS1, MEIS1, ADCY5, PDIA2, FOXD3, ACKR3, WHRN, CILP2, MYCN, B3GALNT1, PTPRK, NMNAT2, CCND1, STMN1, DMRT3, CRIP1, HS3ST3A1, TSSK3, KCNS3, MAFB, ESR1, CRYBA2, EFEMP1, FUOM, SYT7, CEBPA, ARHGEF12, TBX4, SLC19A3, TPPP3, NPAS2, HOXB2, ASTN1, KCTD8, GCM2, CNN3, MEST, DMRT2, TFAP2E, LRRTM1, HLA-F, RARB, NID2, KCND2, THAP10, RNF207, ALDH1A2, GATA6, THRB, RET, SALL1, LRATD2, ART5, CSMD1, FZD10, H4C6, KCNQ3, HTR7, CYP24A1, SLITRK3, NR2E1, AJAP1, ZNF35, MGAT5B, FOXL2, KLK10, OVOL2, PLSCR4, LMX1A, MATN3, PLD5, GALNT17, TMEM106B, EVC, ZFP41, SLC2A8, TPBG, EPHX3, HOXC5, DUSP8, DIRAS2, CCK, LHX2, CPZ, PSAT1, CBS, SASH1, PENK, TMEM74, ELOVL2, KANSL1, HEBP1, CACNA2D1, KCNQ1, ULBP1, SALL3, TEAD2, GATA4, LIN7A, SLC30A3, RASAL2, PRUNE2, DOK5, TTPA, H2BC26, GPR83, CPNE8, HIF3A, TBXA2R, SLC26A5, NAV2, AGPAT2, EPHA5, WWC1, TBX3, TLX2, PTPRT, LSR, ALKAL1, SLC46A2, KIF17, ACSL6, PANX2, ST8SIA2, FOXJ1, KCNQ5, GRB7, PDE3A, CDX2, ZNF503, PLLP, GPR37, ADIRF, FGFR3, RSPO2, GPRC5C, SYT17, SLC35F3, EMP2, PRKCZ, ANKMY1, KCNAB3, PTPN6, EPHX2, ARHGAP22, GLDC, UTF1, CA4, PHOX2A, GFRA1, SOX7, IL7, BMP8B, TMEFF2, SLC22A3, ITGA9, ENPP5, TMEM121B, BHLHE22, NAALAD2, NOL4, BMP3, MAP1B, SIX6, CRIM1, NPY5R, CD47, ERC2, ENTPD7, PAWR, DGKI, IGSF21, RFX4, ZNF804A, HPGD, CDKN1C, JAKMIP1, ABCA3, SLC25A21, LMNA, PCSK9, SHH, REM1, SLC6A20, TMEM121, ALS2CL, GGA2, ZNF132, FBP1, SLIT3, TMBIM1, AFDN, IGFBP3, MNX1, LYNX1, CCDC185, SYNM, ARHGAP8, NELL2, FXYD7, HCRTR2, CDH1, ADAP2, PTH2R, GNAZ, NFASC, PGF, CBR1, MKX, TP73, TPM1, BNC1, ADGRL2, ALPL, MAMDC2, TGFBI, TMEM98, OSR1, PRMT8, GPC6, CHD5, VSNL1, MYO3A, NKX2-2, DUSP4, SFRP1, CAP2, ICAM5, CACNB2, NMU, CHAT, PAK5, CPNE7, TP53I11, RIPK2, TBX2, GDAP1L1, HTR4, DLX5, SCARF2, G0S2, GATA5, SNCB, QRFPR, PPP1R14C, TEAD4, RHBDD1, NRG1, MEF2C, EMX1, BMAL1, PALM, SH3GL2, RHPN2, KCNJ5, HOXA9, HOXD1, KCND3, POU3F3, GRIA4, TMEM171, PTGS2, CLDN6, GPR78, CCDC3, ANXA5, HHIPL1, NKX6-1, PXDC1, COLEC12, CCN1, EPO, HOXC10, CDC14B, FGFR2, WNT3A, THBD, PDLIM1, LARP6, SPART, GHSR, SIM2, UNKL, ADAMTS15, CHCHD5, FBLIM1, GDA, KIF16B, DPCD, HOXD11, WNK2, CIMIP1, PATJ, BRSK2, ADD2, PAX9, HOXA7, PPP1R13L, TCERG1L, LHX1, KHDRBS2, RYR2, WDR17, DCDC2, B3GNT5, MARCKS, PDE8A, ADAMTS5, RAB37, RGL3, POU3F2, PRKAR1B, TJP1, TNFRSF13C, WWTR1, BCAM, ZNF135, MYADM, TUBB3, ALDH1A3, GPR135, PDGFC, CBLN2, WNK4, DRD2, ZNF232, PPP1R9A, CNTNAP3, PHACTR3, KLF2, EOMES, ATPAF1, NMNAT3, CLSTN1, VGLL2, SLC16A8, EMX2, VSX1, TLR2, SLC9A3, PDX1, CHGA, SLC26A4, NKX3-1, UNC80, CRLF1, MRPL41, PDE10A, RFX6, VAX1, EPCAM, NRSN2, DNAH3, ZAR1, WNT4, GATA2, EVX1, HPCA, PPP2R3A, ATP9A, SCG3, LGALS3, CEND1, HARS2, PMM2, FOXL1, GABRB2, ADHFE1, COL19A1, FOXC1, TBXT, STEAP2, EPHB3, PROKR2, NEUROD2, TFCP2L1, PRDM14, HYDIN, SOCS3, AP3B2, MLPH, CACNA1D, ADRB2, RAB34, SOCS1, LHX4, RERG, ST6GALNAC3, KCNA1, SOX21, HOXD8, CCDC110, EDN3, SYNDIG1, CLIC6, RRAD, PTGFR, SLC16A12, L3MBTL4, BCAN, CEMIP, DRD4, MAP7, KCNK9, CAV2, PAX5, NPBWR1, HOXB13, BMP2, CAMK2B, PRSS23, SLC35G1, AFAP1, FGF3, S1PR3, TSPAN15, KCNK13, MAP3K5, SLC6A15, CYP2E1, IRF8, KCNA4, UNC13B, NPTX1, LARGE1, SLC5A8, KCNK1, ARNT2, SNTG1, RYR1, FAM3B, ZMYND10, KITLG, ASTN2, GRB10, PRDM12, GPR153, COMP, PLEKHG6, TMPRSS2, OXGR1
